Gene lists read by software from the paper's tables and supplementary files (Rummagene). Names were converted to human gene symbols, whatever the organism studied; row order is not kept.

Genes (5): IL17A, CCL2, IL10, IL6, IL5
Column: fphar-15-1200492.nxml-TABLE_2-Cytokines_and_chemokines

Paper: PMC11148560
